Paper: PMC10756121
Source: Rummagene, which extracts columns of genes from supplementary tables. Genes are given as human symbols even where the study used another organism, and not in the table's order.

Column: aging-15-205300-s009.xlsx-up_targetgene-Supplementary_File_3_The_downstream_target_genes_of_the_ceRNA
Caption: their functions, activating downstream cell proliferation, cycle, metabolism, and p53 pathways (Figure 3D and **Supplementary File 3**)
Genes (399): ABCA12 ABCA13 ABCB6 ACBD7 ADM2 ALDH5A1 ALPL ANKDD1B ANKRD22 ANKRD34A ANKS4B ANP32E AP1S1 APOH AQP7 ARHGEF39 ARSL ASAH2B ASRGL1 ASS1 ATP10B ATP1B1 ATP2B3 ATP6V0A4 ATRNL1 B3GAT1 BAMBI BARX2 BCL2L15 BCL9 BDH1 BEND3 BICC1 BNIP5 BRIP1 BUB1 BUB1B C1orf116 C1orf210 C1orf226 C1orf56 C2CD4A C9orf152 CA12 CACNB1 CBLN1 CBS CCDC24 CCL22 CCNA2 CCNB1 CCNE1 CCNF CCNO CCSER1 CD1E CDC42BPA CDC42EP1 CDC6 CDCA2 CDCA7 CDCA7L CDK1 CDKL2 CDKN2A CDKN3 CDT1 CEACAM1 CELSR3 CENPF CEP55 CERKL CHEK1 CHL1 CIT CKAP2L CKS1B CKS2 CLSPN CLUL1 CNNM1 COL10A1 COL17A1 COL19A1 COL1A1 COL9A1 CR2 CREB3L1 CRYM CRYZ CSPG5 CXCL13 CXCL14 CYP2C18 CYS1 DAP DDAH1 DDIT4L DDR1 DECR2 DEPDC1 DEPTOR DGKI DHFR DLG3 DLGAP5 DLK1 DLX3 DNAH14 DNAJB13 DNAJC22 DOK5 DPP10 DPP4 DRGX DTL E2F1 E2F8 EFNA3 EGF EGFR EHF ELAVL2 ELFN2 EMB EMX1 EN2 ENAM EPHA1 EPHA10 ERCC6L ERLN EVPLL EZH2 F2RL1 FADS6 FAM81A FANCI FEN1 FERMT1 FGF13 FLVCR1 FMO5 FOXD2 FOXE1 FOXM1 FOXRED2 FRMD5 FUT3 GABBR2 GABRB1 GAD1 GALNT10 GALNT3 GALNT7 GCNT3 GDA GFRA3 GLTPD2 GMDS GOLGA7B GOLM1 GPC4 GPR37 GPRIN1 GPSM2 GPT2 GRHL2 GRID2IP GRIK3 GRIP1 GYG2 H2AC11 H2AC12 H2AC15 H2BC12 H2BC15 H2BC5 H3C10 H3C2 H3C8 HABP2 HAS3 HAVCR1 HCAR1 HECW1 HELLS HHLA2 HJURP HNF1B HNF4G HORMAD1 HOXD1 HOXD3 HOXD4 HS6ST2 HSD17B2 ICA1 IDH2 IGSF3 IL17RB IMPA2 ITGA2 IVL KASH5 KBTBD12 KCNC3 KCND3 KCNJ1 KCNK1 KCNK5 KCNQ3 KIF11 KIF14 KIF15 KIF20A KIF26B KIF4A KLHDC7A KRT80 LAD1 LAPTM4B LCT LDAF1 LDLRAD3 LGR4 LHFPL4 LMNB1 LMX1B LRAT LRIG3 LRRC20 MAGIX MALL MANEAL MAPK13 MARVELD3 MATCAP2 MEGF11 MELK MEX3A MINAR1 MKI67 MMACHC MMP15 MMP7 MPZL2 MSTO1 MUC1 MUC13 MUC21 MYCN NALF2 NANOS1 NCAPG NCAPG2 NCAPH NCCRP1 NEK2 NHS NHSL3 NME1 NMNAT2 NOS1AP NOX5 NQO1 NT5C1A NUF2 OAZ3 OCIAD2 ONECUT1 ONECUT2 ORM1 OVOL1 PAPLN PAQR4 PBLD PCDH7 PCLO PDZK1IP1 PEX11A PKHD1 PLA2G4E PLCXD1 PLD5 PLEKHA6 PLS1 PRELID2 PRG2 PROM1 PRR15L PRSS16 PSAT1 PSPH PTGFRN PYCR1 RAB19 RAMP1 RCC1 RGMA RGS17 RGS7 RHBDL2 RRM2 SACK1A SAMD10 SAPCD2 SBK1 SCN8A SCTR SCUBE3 SCYL3 SEPTIN3 SERPIND1 SGK2 SGPP2 SH3RF2 SHROOM1 SIX2 SKA3 SLC16A7 SLC16A9 SLC20A2 SLC22A31 SLC25A10 SLC29A2 SLC35F2 SLC41A1 SLC44A5 SLC50A1 SLCO1B3 SLCO5A1 SLFN13 SNAP47 SORD SOWAHB SOX9 SP5 SPAG5 SPC24 SPTBN2 SRD5A3 SRPK1 ST6GALNAC1 STEAP3 STIL STK32A STK32B STK39 SYT12 SYT14 SYT2 SYT7 SYTL2 TBX15 TCEA3 TCF19 TDRKH TERT TESC TFAP2A TFAP2C TFB2M TFCP2L1 THNSL1 TICRR TIMD4 TMEM163 TMEM213 TMEM229A TMEM45B TMEM62 TMEM63C TMEM9 TMEM92 TMEM97 TMPRSS4 TNC TNS4 TOP2A TOX3 TRIM45 TROAP TST TTK TTR UGT8 UNC5CL VWA2 WDR72 WNT3 XDH XKR9 XPR1 XRCC2 ZBTB18 ZFHX4 ZSCAN31 ZWINT

Column: aging-15-205300-s009.xlsx-down_targetgene-CYP26B1
Caption: their functions, activating downstream cell proliferation, cycle, metabolism, and p53 pathways (Figure 3D and **Supplementary File 3**)
Genes (716): AADAC ABCA3 ABCA6 ABCA9 ABCB5 ABCC9 ACE ACKR4 ACSS3 ACTN2 ACVRL1 ADAM33 ADAMTS4 ADAMTS8 ADAMTSL3 ADARB1 ADARB2 ADCY5 ADCYAP1R1 ADH1A ADH1B ADIRF ADM ADRA1A ADRA2C AFAP1L1 AFF2 AGBL1 AHNAK AJAP1 AKAP19 AKT3 ALDH1A2 ALPK3 ALPP AMER2 ANGPT2 ANGPT4 ANGPTL1 ANGPTL7 ANKRD33B ANKRD53 ANXA8 ANXA8L1 AOX1 APLN APLNR APOL3 ARC ARHGAP23 ARHGEF15 ARHGEF26 ARHGEF4 ARRB1 ART4 ASPA ATF3 AVPR1A AWAT2 BACH2 BCL6B BCO2 BDNF BMP2 BMPER BMPR1B BTBD19 BTNL8 BTNL9 C10orf67 C11orf21 C14orf132 C17orf67 C1QTNF7 C20orf202 CA3 CAB39L CACNA1A CADM2 CALCRL CALD1 CAMK2N1 CASKIN2 CASS4 CAV1 CAV2 CBFA2T3 CBLN4 CCBE1 CCDC152 CCDC50 CCDC68 CCDC69 CCDC85A CCK CCL3 CCL3L3 CCM2L CCN1 CCN2 CCN5 CD109 CD160 CD226 CD247 CD300E CD300LG CD7 CD93 CDC42EP2 CDH13 CDH19 CDH2 CDH23 CDH6 CDHR1 CDK6 CDKN1A CDO1 CFTR CHRM1 CHRM3 CLDN18 CLDN5 CLEC14A CLEC1B CLEC4M CLIC5 CMKLR1 CNTN3 COL12A1 COLEC10 COLGALT2 CORO2B CORO6 COX7A1 CPE CPEB1 CPED1 CPS1 CRIM1 CRMP1 CSF3R CSPG4 CSRNP1 CTNND2 CX3CR1 CXCL11 CXCL12 CXCL5 CXCR2 CYGB CYP1A2 CYP3A5 CYP4F3 CYYR1 DACH1 DCC DCDC2 DDR2 DENND2A DENND3 DGKE DGKG DIPK2B DKK2 DLL1 DLL4 DNAH17 DNASE1L3 DOCK4 DOK6 DPY19L2 DRAXIN DZIP1 EBF1 EDA EDARADD EFR3B EGFL8 EGR1 EGR3 EHD3 ELF5 EMCN EMP2 ENPEP ENPP1 ENTREP2 EOMES EPAS1 EPB41L2 EPHA7 ERG ESM1 EYA4 F2RL3 F8 FAM107A FAM124A FAM124B FAM13C FAM162B FAM167A FAM167B FAT3 FAXDC2 FCAR FCGR3B FERMT2 FFAR2 FGF10 FGF12 FGF14 FGG FHL5 FIBIN FIGN FILIP1 FLI1 FLT1 FLT4 FMO2 FMO3 FOSB FOXF1 FPR2 FRMD3 FXYD6 FZD4 G0S2 GAS1 GASK1A GATA2 GATA3 GBP1 GBP4 GBP5 GCH1 GHR GIMAP4 GIMAP6 GIMAP8 GIPC3 GJA4 GJA5 GJC1 GJD3 GKN2 GLIPR2 GNG11 GNG2 GNLY GPC5 GPC6 GPER1 GPM6B GPR146 GPR4 GPX3 GRIA1 GRIK4 GRK5 GSTM5 GUCY1A2 GYPE HCAR2 HCAR3 HECW2 HEG1 HEY2 HIF3A HOGA1 HOXA3 HOXA5 HPSE2 HRK HS3ST5 HSPA12B HSPB6 HTR3C ID1 ID3 IFIT2 IFNG IGF2BP2 IGSF10 IL12A IL17D IL18R1 IL18RAP IL1R2 IL20RA IL2RB IL33 IL6 IL7R INHBA INKA2 INMT INPP4B INSC IP6K3 IQSEC3 IRF1 ITGA5 ITGA8 ITGB3 ITIH5 JAKMIP2 JAM2 JAM3 JPH2 KANK4 KAZN KCND2 KCNE1 KCNH5 KCNJ12 KCNK3 KCNMB2 KCNMB4 KCNT1 KCTD15 KCTD16 KDR KIAA1614 KIF21B KIR2DL1 KIR3DL1 KL KLF12 KLF17 KLF2 KLF4 KLF6 KLK10 KLK11 KLRB1 KLRC3 KLRC4 KLRD1 KLRG2 LACC1 LAMA4 LAMC3 LAMP3 LARP6 LATS2 LAYN LDB3 LDLR LEPR LGALSL LGI3 LGI4 LHX6 LIFR LILRA1 LILRA6 LILRB2 LIMS2 LIN7A LIPN LMCD1 LMOD1 LPAR1 LRATD1 LRCH1 LRCH2 LRP2 LRRC19 LRRC2 LRRC32 LRRC4 LRRN3 LRRN4CL LRRTM2 LTBP4 LTK LURAP1L LYPD5 LYVE1 MAG MARCKS MASP1 MATK MCAM MDGA1 MEFV MEIS1 MFAP3L MGAM MGAT4C MKX MLC1 MME MMP19 MMP25 MMRN1 MMRN2 MN1 MRGPRF MS4A15 MS4A7 MSRB3 MT1A MT1M MTCL3 MVB12B MYADM MYCT1 MYH11 MYL9 MYLK MYO7B MYOC MYOM1 MYOM2 MYRF MYZAP NAALAD2 NALF1 NCAM1 NCF1 NCR3LG1 NDRG4 NEBL NECAB1 NES NFASC NHSL2 NKAPL NKD1 NLGN4X NLRC3 NLRC5 NMUR1 NOS1 NOVA2 NPDC1 NPR3 NR4A3 NRARP NRG3 NRXN1 NTNG1 NTNG2 NTRK2 NUAK1 NXPE3 NXPH3 OLFML1 OLFML2A OPTN OSTN OTC OTOF OTUD1 P2RX1 P2RY1 PADI4 PALMD PAPOLB PCARE PCDH10 PCDH12 PCDH15 PCDH17 PCDHB16 PCDHB2 PCP4L1 PCSK2 PCYT1B PDE3A PDE3B PDE5A PDK4 PDZD4 PEG10 PF4 PGAP4 PGM5 PGR PHACTR2 PHEX PHLDB2 PHOSPHO1 PI16 PKDCC PKHD1L1 PKIA PKNOX2 PKP1 PLA2G3 PLAG1 PLCB4 PLCD3 PLCXD3 PLEKHG2 PLEKHG5 PLEKHO1 POPDC1 POPDC2 POPDC3 POU2F2 PPARGC1A PPBP PPFIBP1 PPM1F PPP1R14C PPP1R16B PPT2 PRCD PRDM1 PREX1 PREX2 PRKAR2B PRKG1 PRKG2 PROK2 PRRG3 PRRT1 PRX PSAPL1 PTCHD4 PTGDR PTGER3 PTGIR PTGIS PTPRB PWWP3B PYGM QKI QRICH2 RADIL RARB RASGEF1B RBM20 RBM24 RBMS3 RGPD1 RGPD2 RGS9 RGS9BP RHOJ RND1 RNF122 RNF152 ROBO4 ROR1 RSAD2 RTKN2 RUNX1T1 RUNX3 RXFP1 S1PR1 S1PR3 S1PR5 SAMD5 SASH1 SBF2 SBSPON SCD5 SCEL SCN10A SCN3A SCN7A SCNN1G SCUBE1 SEC14L4 SELE SELL SELP SEMA3A SEMA3D SEMA3E SEMA3F SEMA3G SEMA6D SERPINA3 SERPING1 SERTM1 SESN1 SFRP1 SGIP1 SH2D1B SH2D2A SH3BP5 SH3TC2 SHANK3 SLAMF6 SLC10A4 SLC14A1 SLC16A6 SLC25A34 SLC2A3 SLC31A2 SLC4A1 SLC51B SLC5A1 SLC6A14 SLC6A4 SLCO1A2 SLIT3 SLITRK2 SMAD6 SMAD9 SMTNL2 SNPH SOBP SOCS2 SOCS3 SORBS3 SORCS1 SOSTDC1 SOX14 SOX17 SOX5 SOX7 SPIRE1 SPOCK2 SPRYD7 SPSB4 SPTBN1 SRGAP1 SRL SSTR1 ST6GAL2 ST6GALNAC3 ST6GALNAC5 ST8SIA1 ST8SIA4 ST8SIA6 STARD13 STARD9 STC2 STON1 STX11 STX1B STXBP6 SULT1B1 SULT1C4 SVEP1 SYCP2L SYNE3 SYNM SYNPO2 SYT15 SYT4 SYTL5 TAL1 TAMALIN TBXA2R TCF21 TCF4 TGFBR3 TGM2 THBD THBS1 THSD7A TIMP3 TIPE3 TMC2 TMCC2 TMEM140 TMEM200B TMEM229B TMEM255B TMEM26 TMEM71 TMEM88 TMTC1 TNFAIP3 TNR TOX2 TPRG1 TRIM58 TRIM71 TRNP1 TRPC3 TRPC6 TSPAN18 TTLL7 TUBB6 TXLNB UACA UNC13D UNC45B UNC5D USHBP1 VAMP7 VASH1 VEGFC VGLL3 VIPR1 VNN1 WFIKKN2 WNT2 WNT2B WNT3A WNT7A XAF1 XIRP2 YPEL4 ZBED2 ZBTB16 ZC3H12B ZDHHC14 ZEB2 ZNF208 ZNF331 ZNF365 ZNF366 ZNF423 ZNF662

Column: aging-15-205300-s005.xlsx-Supplementary_Table_4B-Gene_Name
Caption: 1,893 phosphoproteins were recognized at a localization probability of ≥0.75 and delta score ≥8 (**Supplementary Table 4**)
Genes (1885): AAAS AAGAB AAK1 ABCA2 ABCA3 ABCB6 ABCC3 ABCF1 ABI1 ABI3 ABLIM1 ABLIM3 ACACA ACAP2 ACBD3 ACBD5 ACIN1 ACLY ACTN1 ACTR10 ACVRL1 ADAR ADARB1 ADCY6 ADD1 ADD2 ADD3 ADGRA2 ADGRF5 ADNP ADPRS AFAP1 AFAP1L2 AFDN AFF2 AFF4 AFTPH AGER AGFG1 AHNAK AHNAK2 AIF1 AIFM1 AKAP1 AKAP11 AKAP12 AKAP13 AKAP17A AKAP8L AKT1 AKT1S1 AKT2 AKTIP ALAD ALDOA ALG3 ALKBH5 ALPL ALS2 AMOTL1 AMPD2 ANAPC1 ANK1 ANK2 ANK3 ANKIB1 ANKRD12 ANKRD13D ANKRD54 ANKS1A ANO6 ANO8 ANP32A ANP32B ANTXR1 ANTXR2 ANXA2 AP2M1 AP3B1 AP3D1 APBA1 APBB1IP API5 APOB APOBR APOL1 AQP1 AQP4 ARAP1 ARCN1 ARFGEF1 ARFGEF2 ARGLU1 ARHGAP1 ARHGAP10 ARHGAP12 ARHGAP17 ARHGAP18 ARHGAP25 ARHGAP27 ARHGAP29 ARHGAP30 ARHGAP31 ARHGAP35 ARHGAP5 ARHGAP9 ARHGEF11 ARHGEF12 ARHGEF15 ARHGEF17 ARHGEF18 ARHGEF2 ARHGEF26 ARHGEF28 ARHGEF5 ARHGEF6 ARHGEF7 ARID1A ARID4B ARK2N ARL6IP4 ARMC10 ARRB1 ARVCF ASAP1 ASAP2 ASH2L ASMTL ATAD1 ATF2 ATF7IP ATG4B ATG9A ATL1 ATN1 ATP1A3 ATP2A2 ATP2B1 ATP5F1B ATP6V0A2 ATP6V1C2 ATP8A1 ATRX ATXN2L BABAM1 BACC1 BAD BAG2 BAG3 BAG6 BAIAP2L1 BASP1 BAZ1B BCAM BCAP31 BCKDHA BCL10 BCL2L13 BCL3 BCL7C BCL9 BCL9L BCLAF1 BCLAF3 BCR BET1 BET1L BICD2 BIN1 BIN2 BIRC6 BLOC1S3 BLTP3B BNIP2 BOD1L1 BOP1 BPTF BRAF BRD1 BRD2 BRD3 BRD4 BRD8 BRPF3 BSG BUD13 BZW1 BZW2 C11orf52 C11orf96 C1orf116 C1orf198 C1orf21 C1orf226 C1orf35 C1orf52 C2CD5 C5AR1 C6orf118 C6orf47 C9orf40 C9orf78 CA1 CAAP1 CABIN1 CADPS2 CALD1 CALU CAMK2D CAMK2G CAMKK2 CAMSAP1 CAMSAP2 CAMSAP3 CANX CAP1 CAP2 CAPG CARHSP1 CARMIL1 CASC3 CASKIN2 CAST CASZ1 CAV1 CAV2 CAVIN1 CAVIN2 CAVIN3 CBX1 CBX3 CCAR1 CCAR2 CCDC167 CCDC6 CCDC8 CCDC86 CCDC9 CCDC92 CCDC97 CCM2 CCNK CCNL1 CCNL2 CCNT2 CCNY CCNYL1 CCP110 CCPG1 CCR1 CCR5 CCT2 CCZ1 CD274 CD276 CD2AP CD2BP2 CD44 CD74 CDC26 CDC37L1 CDC42BPA CDC42BPB CDC42EP1 CDC42EP4 CDH11 CDH6 CDK11B CDK12 CDK13 CDK14 CDK16 CDK18 CDK7 CDKN1B CDKN2AIP CDS1 CDS2 CEBPZ CENPA CENPC CEP170 CEP170B CEP350 CEP43 CEP55 CEP68 CERS2 CERS4 CERT1 CETN2 CFL1 CGN CGNL1 CHAMP1 CHCHD3 CHD2 CHD3 CHD4 CHKB CHLSN CHMP2B CHMP3 CHMP7 CIC CIRSR CLASP2 CLCC1 CLDN18 CLDN3 CLDN7 CLEC16A CLIC6 CLINT1 CLIP1 CLN3 CLN6 CLNS1A CMKLR1 CNN3 CNOT12 COBL COBLL1 COG5 COIL COL6A3 COPB2 CPD CPSF2 CPSF7 CRIP2 CRK CROCC CRTC2 CRTC3 CRYBG1 CRYBG3 CSRP1 CSTF3 CTDP1 CTDSPL2 CTIF CTNNA1 CTNNB1 CTNNBL1 CTNND1 CTPS1 CTPS2 CTR9 CTTN CTTNBP2NL CWC22 CWC25 CXorf38 CYBA CYBRD1 DAAM2 DAB2 DAB2IP DAP DAPK2 DAXX DBN1 DBNL DBR1 DCAF5 DCAF8 DCLK1 DCP1A DDI2 DDX10 DDX17 DDX21 DDX23 DDX24 DDX41 DDX42 DDX46 DDX54 DEF6 DEK DENND1A DENND2B DENND4A DENND4B DENND4C DENR DES DFFA DGCR8 DHCR7 DHX16 DIAPH2 DIDO1 DIS3L2 DKC1 DLC1 DLGAP4 DMTN DMXL1 DNAJB1 DNAJB2 DNAJB6 DNAJC1 DNAJC17 DNAJC21 DNAJC5 DNAJC9 DNM1 DNM1L DNMT3A DNPH1 DOCK1 DOCK10 DOCK2 DOCK4 DOCK6 DOCK7 DOCK8 DOCK9 DOK1 DOK3 DOP1B DPF2 DPYSL2 DPYSL3 DSG2 DSP DTD1 DTNA DTNBP1 DTX3L DYNC1H1 DYNC1I2 DYNC1LI1 DYNC1LI2 DYRK1B EAF1 EAPP EBAG9 ECM2 EDC4 EDNRA EEF1B2 EEF1D EEF2 EEF2K EFR3A EFS EGFR EHBP1 EHBP1L1 EHD2 EID3 EIF2A EIF3A EIF3B EIF3C EIF3G EIF4B EIF4EBP1 EIF4EBP2 EIF4ENIF1 EIF4G1 EIF4G2 EIF4G3 EIF4H EIF5 EIF5B EIF6 ELMO1 ELOA EMD EML3 EML4 ENO1 ENTR1 EP400 EPB41 EPB41L1 EPB41L2 EPB41L3 EPB41L4A EPB41L5 EPN1 EPN2 EPPK1 EPRS1 EPS15 EPS15L1 EPS8 EPS8L2 ERBB2 ERBB3 ERBIN ERCC5 ERG ERICH3 ERRFI1 ESF1 ESYT1 ESYT2 ETV6 EVA1A EVA1B EVL EVPL EXOC1 EXOC2 EXOC4 F11R FAM133B FAM171A1 FAM174C FAM177A1 FAM91A1 FARP1 FAS FASN FBLN2 FBN1 FBXL20 FBXO42 FBXW9 FCER1G FCER2 FCHO2 FERMT2 FGA FGD2 FGD3 FGD4 FGD5 FGFR4 FHL1 FHOD1 FILIP1L FIP1L1 FKBP15 FKBP4 FKBP5 FLII FLNA FLNB FLNC FLVCR1 FMNL1 FN1 FNBP1 FNBP1L FNBP4 FNTA FOXA1 FOXK1 FOXK2 FRMD8 FRY FSCN1 FTH1 FTSJ3 FUNDC1 FUNDC2 FXR2 FXYD3 FYN FYTTD1 FZD6 G3BP1 GAB1 GABPA GAK GALNT12 GALNT3 GAPDH GAPVD1 GATAD2A GATAD2B GBF1 GCFC2 GDAP1 GFPT1 GIGYF1 GIGYF2 GIT1 GIT2 GLCE GLI3 GLYR1 GNAS GNG12 GNL1 GOLGA3 GOLGA4 GOLGB1 GOLIM4 GOLM1 GOLPH3 GOPC GORASP2 GP1BA GP1BB GPA33 GPALPP1 GPATCH8 GPCPD1 GPHN GPN1 GPRC5A GPRC5C GPS1 GPSM3 GRAMD1A GRAP2 GRK6 GSE1 GSK3B GSTA3 GTF2F2 GTF2I GTF3C1 GTF3C2 GTF3C3 GTF3C4 GTPBP1 GYPC GYS1 H1-10 H1-2 H1-4 H1-5 H2AX H3C15 H4C1 HABP4 HACD3 HBA1 HBB HBD HCAR2 HCFC1 HCLS1 HDAC1 HDAC2 HDAC3 HDAC4 HDAC7 HDGF HDGFL2 HDLBP HECTD1 HECW2 HEPH HERC1 HIC1 HID1 HIRIP3 HLA-A HLA-B HLCS HMGA1 HMGN1 HMGN3 HMGXB4 HNF1B HNRNPA1 HNRNPA2B1 HNRNPA3 HNRNPC HNRNPD HNRNPH2 HNRNPK HNRNPM HNRNPUL1 HNRNPUL2 HOMER3 HOPX HP1BP3 HRC HS1BP3 HSF1 HSP90AA1 HSP90AB1 HSPA12B HSPA1B HSPB1 HSPB2 HSPB6 HSPH1 HTATSF1 HTT HUWE1 HVCN1 HYOU1 ICAM1 IFI16 IFT38 IFT43 IGF2R IGFBP1 IKBKG IL16 ILF3 ING5 INPP5D INTS1 INTS3 IP6K1 IQGAP1 IQGAP2 IQSEC1 IRAG1 IRAG2 IRF2BP1 IRF2BP2 IRF2BPL IRS2 IRX2 ISCU ITGA3 ITGA5 ITIH2 ITPR1 ITPR3 ITPRID2 ITSN1 ITSN2 IWS1 JCAD JMJD1C JPH2 JPT1 JUND KANK1 KANK2 KANK3 KBTBD11 KCTD12 KDM1A KDM2A KDM3B KDM5A KHDRBS1 KHNYN KHSRP KIAA0930 KIAA1143 KIAA1191 KIAA1217 KIAA1671 KIDINS220 KIF13A KIF1B KIF1C KIFAP3 KLC1 KLC4 KLF3 KLHDC7A KLHL22 KMT2D KNG1 KPNA3 KPNA4 KRI1 KRT18 LAD1 LAMA4 LAMTOR1 LARP1 LARP4B LARP7 LASP1 LAT LBH LBR LCP1 LEMD2 LEMD3 LENG8 LEO1 LIG1 LIMA1 LIMCH1 LIMD1 LLGL2 LMCD1 LMNA LMNB1 LMNB2 LMO7 LMOD1 LMTK2 LNPEP LPIN2 LPP LRCH4 LRMDA LRRC47 LRRC8A LRRFIP1 LRRFIP2 LRRK2 LSM14A LSP1 LSR LTBP2 LUC7L LUZP1 LYAR LYN LYST LZTS2 M6PR MACF1 MACROD1 MACROH2A1 MAD1L1 MADD MAGI3 MAN1C1 MAP1A MAP1B MAP1S MAP2 MAP2K2 MAP2K4 MAP2K6 MAP3K2 MAP3K3 MAP3K5 MAP3K6 MAP3K7 MAP3K8 MAP4 MAP4K4 MAP4K5 MAP7D1 MAPK1 MAPK14 MAPK3 MAPRE2 MAPRE3 MAPT MARCKS MARCKSL1 MARK4 MARVELD2 MATR3 MAVS MBD1 MBD2 MBP MCM2 MCM3 MCM3AP MCRS1 MDC1 MDH1 MDP1 MECP2 MED1 MED12 MED24 MEF2A MEF2D MEIS1 MEPCE MFAP1 MGMT MIA2 MIA3 MICAL1 MICAL2 MICAL3 MICALL2 MIDEAS MIEF1 MINDY1 MINK1 MISP MISP3 MLF1 MLF2 MLLT1 MLLT6 MME MON1A MON2 MORC2 MPHOSPH10 MPHOSPH8 MPRIP MPZL1 MPZL2 MRC2 MRPL1 MRPS22 MSL2 MSLN MSN MTA2 MTDH MTFR1L MTMR3 MTPN MTUS1 MUC1 MVD MVP MXRA7 MYBBP1A MYEF2 MYH10 MYH11 MYH14 MYH9 MYL12A MYLK MYO18A MYO1C MYO5A MYO9B MYOF N4BP1 NAB2 NACA NADK NAF1 NAGK NANS NAP1L1 NAP1L4 NAPRT NASP NBAS NBEAL2 NCBP1 NCBP3 NCF4 NCK1 NCOA1 NCOA2 NCOA3 NCOA5 NCOA7 NCOR1 NCOR2 NDRG1 NDRG2 NDRG3 NEBL NEDD4L NEK1 NEK4 NELFA NELFE NEMF NES NEXN NF1 NFATC2 NFATC2IP NFATC4 NFIA NFIB NFIC NFIX NHERF1 NHERF2 NHSL2 NHSL3 NIBAN1 NIBAN2 NINL NIPBL NKAP NKTR NKX2-1 NLRC4 NMNAT1 NMT1 NOC2L NOLC1 NONO NOP56 NOP58 NPM1 NPR3 NR3C1 NRBP2 NRDC NSD3 NSRP1 NSUN2 NUCB1 NUCKS1 NUCLEOLIN NUFIP2 NUMA1 NUMB NUMBL NUP107 NUP153 NUP155 NUP214 NUP50 NUP93 NUP98 OCLN ODAD3 ODAD4 OGA OGFR OPTN OSBP OSBPL11 OSBPL3 OSBPL5 OSBPL6 OSBPL8 OSTF1 OSTM1 OTUB1 OTUD4 OTUD7B OXR1 OXSR1 PA2G4 PABIR1 PABIR2 PABPN1 PACS2 PACSIN3 PAG1 PAGR1 PAK1 PAK2 PAK4 PALLD PALM2AKAP2 PALM3 PARD3 PARN PARP10 PARP4 PARP9 PARVA PATJ PAWR PAXBP1 PAXX PBDC1 PBRM1 PBXIP1 PCBP1 PCDH1 PCGF6 PCIF1 PCM1 PCNP PCNX3 PCSK9 PCYT1A PCYT1B PDAP1 PDCD4 PDCD5 PDHA1 PDIA6 PDLIM2 PDLIM4 PDLIM5 PDLIM7 PDPK1 PDS5A PDS5B PDXDC1 PDZD2 PEA15 PEAK1 PEBP1 PECAM1 PEX10 PFKFB2 PFKL PFKM PGAM4 PGK1 PGM2 PGM2L1 PGM5 PGRMC1 PGRMC2 PHACTR4 PHC3 PHF11 PHF14 PHF2 PHF3 PHF8 PHIP PHKA2 PHLDB1 PHLDB2 PHRF1 PI4K2A PI4KB PIAS1 PIEZO1 PIGR PIK3C2A PIP4P1 PITPNM3 PJA2 PKD2 PKM PKN2 PKP3 PKP4 PLA2G4A PLCB2 PLCB3 PLCD1 PLCD3 PLCG1 PLCH1 PLCL1 PLEC PLEKHA5 PLEKHA6 PLEKHA7 PLEKHF1 PLEKHH2 PLEKHM2 PLIN3 PLN PLPP3 PLS3 PLXDC2 PLXNC1 PML PNISR PNKP PNN POGZ POLD3 POLR2A POLR3C POLR3E PPAN PPFIA1 PPFIBP1 PPFIBP2 PPHLN1 PPIG PPIL4 PPIP5K2 PPL PPM1B PPME1 PPP1R12A PPP1R12C PPP1R13L PPP1R14A PPP1R18 PPP1R1B PPP1R2 PPP1R3D PPP1R3E PPP1R7 PPP1R9B PPP2R5A PPP2R5D PPP3CB PPP6R1 PPP6R3 PRAM1 PRCC PRDM16 PRDM2 PRG4 PRIMPOL PRKAA1 PRKAB1 PRKAB2 PRKACA PRKACB PRKAG2 PRKAR1A PRKAR2A PRKAR2B PRKCA PRKCD PRKCE PRKCH PRKD1 PRKD2 PRKRA PROSER2 PRP4K PRPF3 PRPF38A PRPF38B PRPF40A PRPSAP1 PRPSAP2 PRR12 PRRC2A PRRC2B PRRC2C PRX PSD3 PSIP1 PSMA3 PSMD1 PSMD2 PSMF1 PTBP3 PTDSS2 PTGES3 PTK2 PTK2B PTK7 PTMA PTPN1 PTPN11 PTPN12 PTPN13 PTPN14 PTPN21 PTPRA PTPRC PTPRCAP PUM1 PUM2 PURB PWP1 PWWP2A PXN PYGO2 QSOX1 QSOX2 R3HDM2 RAB11FIP1 RAB11FIP2 RAB11FIP5 RAB12 RAB23 RAB34 RAB7A RABEP1 RABGAP1 RABGEF1 RABL6 RAD21 RAD23A RAD23B RAD50 RAF1 RALBP1 RALGAPA1 RALGAPA2 RALY RANBP2 RANBP3 RAP1GAP RAPGEF1 RAPGEF2 RAPGEF6 RASAL3 RASIP1 RAVER1 RBBP6 RBL2 RBM10 RBM12 RBM12B RBM14 RBM15 RBM15B RBM17 RBM25 RBM26 RBM27 RBM33 RBM34 RBM39 RBM4 RBM5 RBM6 RBM7 RBM8A RBMX RBMX2 RBMXL1 RCAN3 RCC1 RCHY1 RCN1 RCSD1 RELCH REPS1 RER1 RERE RETREG2 RETREG3 RFC1 RFFL RFTN1 RFX1 RFXAP RGCC RGL2 RGS10 RGS12 RGS14 RHBDD1 RHBDF1 RHBDF2 RIC8A RICTOR RIF1 RING1 RIPK3 RIPOR1 RIPOR2 RMDN3 RNF113A RNF213 RNF31 RNPS1 ROCK1 ROCK2 RPAP3 RPL12 RPL13 RPL18A RPL23A RPLP2 RPP30 RPRD1B RPRD2 RPS10 RPS27 RPS3 RPS6 RPS6KA1 RPS6KA3 RPS6KA4 RPS6KA5 RPTOR RRAD RRAGC RRAS2 RRBP1 RRP12 RRP8 RSBN1 RSF1 RSL1D1 RSPH1 RSRC2 RTKN RTN1 RTN4 RUFY1 S100A11 S100A13 S100A9 S1PR1 S1PR2 SACK1H SAFB SAFB2 SAMHD1 SAP30 SAP30BP SAP30L SART1 SASH1 SASH3 SCAF1 SCAF11 SCAF8 SCAMP2 SCAMP3 SCAP SCEL SCFD1 SCN7A SCRIB SCYL2 SDAD1 SDC2 SDCCAG8 SDE2 SEC16A SEC22B SEC23IP SEC31A SEC61B SEC62 SEMA4D SEPTIN1 SEPTIN10 SEPTIN2 SEPTIN4 SEPTIN5 SEPTIN9 SERBP1 SERINC1 SERINC3 SERPINA10 SERPINC1 SERPIND1 SET SF1 SF3A1 SF3B1 SF3B2 SFSWAP SFT2D1 SFT2D2 SFTPA1 SGIP1 SGK3 SGPP1 SGTA SH2B1 SH2D3A SH3BGRL2 SH3BP4 SH3BP5L SH3D19 SH3GL1 SH3KBP1 SH3PXD2A SHANK3 SHROOM2 SHROOM3 SHROOM4 SHTN1 SIGIRR SIK2 SIN3A SIPA1 SIPA1L1 SIRT1 SIRT2 SIRT6 SKAP2 SKIC2 SKP1 SLAIN2 SLBP SLC12A2 SLC12A4 SLC12A7 SLC16A1 SLC16A2 SLC16A3 SLC1A1 SLC20A2 SLC26A6 SLC2A1 SLC2A13 SLC2A6 SLC34A2 SLC35A5 SLC35B2 SLC35F6 SLC35H1 SLC39A7 SLC43A2 SLC4A1 SLC4A10 SLC4A2 SLC4A4 SLC66A2 SLC7A6OS SLC9A1 SLCO2B1 SLCO4C1 SLK SLTM SLU7 SMAP2 SMARCA2 SMARCA4 SMARCA5 SMARCC1 SMARCC2 SMC1A SMC3 SMC4 SMIM1 SMN1 SNAP23 SNIP1 SNRK SNRNP200 SNRNP70 SNTB1 SNTB2 SNW1 SNX17 SNX19 SNX2 SNX24 SNX29 SON SORBS1 SORBS2 SORBS3 SORT1 SOS1 SP100 SP110 SP140L SP3 SPAG9 SPARCL1 SPATA18 SPDEF SPECC1 SPECC1L SPEN SPG21 SPN SPNS2 SPP2 SPTA1 SPTAN1 SPTB SPTBN1 SQSTM1 SRC SRCAP SRF SRPK1 SRPK2 SRPRA SRRM1 SRRM2 SRRT SRSF1 SRSF10 SRSF11 SRSF2 SRSF3 SRSF4 SRSF5 SRSF6 SRSF7 SRSF8 SRSF9 SSB SSH3 SSR1 SSR3 SSRP1 ST13 STARD10 STARD13 STARD3NL STAT1 STAT3 STAT5B STAU2 STBD1 STEAP3 STIM1 STIP1 STK10 STK11IP STK26 STK3 STK39 STK4 STMN1 STRAP STRIP1 STRN STRN3 STT3B STUB1 STX12 STX4 STX7 STXBP5 SUB1 SUDS3 SUFU SUGP1 SUGP2 SUGT1 SUPT16H SUPT5H SUPT7L SVIL SYMPK SYNE1 SYNE2 SYNM SYNPO SYNPO2 SYNRG SYTL1 SYTL2 SZRD1 TACC1 TACC2 TADA3 TAF12 TAF15 TAF6 TAGLN2 TALDO1 TAMALIN TANC2 TANK TAOK3 TARS1 TASOR TBC1D1 TBC1D10A TBC1D10B TBC1D2 TBC1D22B TBC1D2B TBC1D4 TBC1D5 TBC1D9B TBCK TBX2 TBX3 TCEA1 TCEA3 TCEAL2 TCEAL3 TCEAL4 TCF12 TCF20 TCF4 TCOF1 TCP1 TERF2IP TEX2 TFE3 TFG TFIP11 TFPT TGFB1I1 TGFBR2 TGOLN2 THOC5 THRAP3 THSD1 THUMPD1 TJAP1 TJP1 TJP2 TJP3 TKT TLE3 TLN1 TLN2 TMBIM1 TMEM100 TMEM109 TMEM11 TMEM115 TMEM119 TMEM131 TMEM163 TMEM184B TMEM230 TMEM237 TMEM44 TMEM51 TMEM63A TMEM63B TMEM87A TMEM94 TMF1 TMOD3 TMPO TMX1 TNC TNFAIP3 TNFRSF14 TNIK TNIP1 TNRC18 TNS1 TNS2 TNS3 TOM1 TOM1L1 TOMM20 TOMM70 TOP2A TOP2B TOR1AIP1 TP53BP1 TP53BP2 TP53I11 TPD52 TPD52L2 TPI1 TPMT TPPP TPR TPRN TPSAB1 TRA2A TRA2B TRAFD1 TRAPPC10 TRAPPC9 TRIM16 TRIM2 TRIM24 TRIM25 TRIM28 TRIM3 TRIM33 TRIM47 TRIM56 TRIOBP TRIP10 TRIP12 TRMT1 TRPV2 TRRAP TSC2 TSC22D4 TTC33 TTC7A TTC7B TUBA1B TUBGCP3 TUSC1 TUT1 TWF1 TXLNA U2AF2 U2SURP UBA1 UBA52 UBAC1 UBAP2L UBE2E3 UBE2J1 UBE2O UBL7 UBN1 UBR4 UBR5 UBTF UBXN7 UCK1 UFD1 UFL1 UGDH UHRF2 UIMC1 UNC13B UNC13D UNC93B1 UPF1 USF1 USO1 USP10 USP16 USP20 USP24 USP28 USP39 USP47 USP5 USP7 USP8 UTP14A UTP18 UTP3 UTRN VAC14 VAMP3 VAMP4 VANGL2 VAPB VASP VCAN VCL VDAC1 VDAC2 VGLL4 VIM VIRMA VPS13C VPS13D VPS26B VPS4A VPS4B VPS50 VSIR VTN WAC WAPL WARS1 WASF2 WASHC2A WASHC2C WBP11 WDR26 WDR43 WDR44 WDR48 WDR55 WDR77 WDTC1 WFS1 WNK1 WRAP53 WRNIP1 WWP2 XPC XPO1 XPR1 XRCC1 XRCC6 XRN2 YAP1 YBX1 YJU2 YLPM1 YTHDC1 YTHDC2 YWHAQ YY1 ZBTB20 ZBTB21 ZBTB7A ZC3H11A ZC3H13 ZC3H14 ZC3H18 ZC3H4 ZC3HAV1 ZC3HC1 ZCCHC8 ZDHHC5 ZFR ZFY ZFYVE19 ZKSCAN1 ZKSCAN8 ZMYM4 ZMYND11 ZMYND8 ZNF185 ZNF219 ZNF22 ZNF284 ZNF316 ZNF318 ZNF385B ZNF521 ZNF532 ZNF609 ZNF629 ZNF638 ZNF652 ZNF687 ZNF740 ZNF804B ZNF830 ZNRF2 ZRANB2 ZRSR2 ZSCAN31 ZSWIM8 ZYX ZZEF1
